Source: Rummagene, which extracts columns of genes from supplementary tables. Genes are given as human symbols even where the study used another organism, and not in the table's order.

Genes (234): A4GNT, ADAMTS15, ADAMTS16, ADH1A, AFF3, AGTR1, AMBP, AMOT, ANGEL1, ANKRD1, ANKS1B, AQP3, ARG1, ARHGEF3, ARID3C, ARK2C, ATP10D, B3GALT2, C1QL1, C3orf52, C8orf34, CADM4, CALB1, CASZ1, CBLN2, CCDC68, CDH11, CDH18, CDH6, CDH7, CDX2, CFAP221, CGA, CHL1, CHN2, CHSY3, CITED1, CNTN3, COBLL1, COL21A1, COL28A1, CPM, CRTAC1, CTNND2, CUX2, CXCL1, CXCL2, CXCL3, CXCL5, CXCL8, DACH1, DCC, DCX, DKK2, DLK1, DNAJC22, DPP10, DRICH1, DSEL, DUSP5, DZIP1L, ECE1, ELF5, ELFN1, ERP27, ESAM, ESRRG, F5, FAM181B, FILIP1L, FLRT2, FOS, FRMD6, GASK1B, GFRA3, GHRH, GP2, GPC3, GPRC5A, GPRC5C, GRHL3, GRIN3A, GRIP2, GRM3, GUCY1A2, H2AC20, H2AC7, H2BC11, H2BC5, H3C10, H3C4, H3C6, HABP2, HAPLN1, HECW2, HES4, HEY1, HMGA2, HMSD, HNMT, HOXA2, HS6ST2, HSD17B11, ID1, ID2, ID3, IGF2, IL11, ITIH2, JAG1, KANK4, KCNH3, KCNH7, KCNIP4, KIRREL2, KLF5, LARGE1, LRATD1, LRRN3, LRRTM1, LTB, LYPD6, LYPD6B, MAOA, MAPK4, MEIS1, MEST, MGAT3, MINAR1, NANOS3, NCCRP1, NETO1, NFE2, NFKB1, NIPAL1, NKX6-1, NKX6-2, NOTCH1, NR4A3, NRG3, NTRK2, ONECUT1, ONECUT2, ONECUT3, OVOL1, PAK5, PALMD, PCDH9, PDE3A, PDGFC, PDK4, PDX1, PEG10, PFKFB3, PHLDA1, PIK3AP1, PIK3C2G, PKIA, PLCL1, PLD1, PPP1R13B, PRDM16, PROX1, PRR15L, PRSS23, PTCHD1, PTF1A, PTGER4, PTPRD, QSOX1, RAMP1, RASSF9, RELN, REM2, RFTN1, RGS1, RGS3, RGS6, RTL1, RUNX1, S100A3, S100A9, SAMD13, SAMD5, SCUBE2, SCUBE3, SDK1, SEMA3C, SERPINB2, SERPINB8, SERPINF2, SEZ6L, SFRP5, SGCD, SIX2, SLC12A2, SLC19A3, SLC22A3, SLC25A18, SLC38A11, SLC38A3, SLC4A4, SLCO2A1, SLITRK6, SNCAIP, SOWAHB, SOX9, SPHK1, SPX, STAT1, STAT4, STIM2, SULT1C4, SVIL, TACR1, TAGLN3, TANC1, TCIM, THSD7A, TJP2, TM4SF1, TNFSF15, TRIL, TTLL7, TTN, TTYH1, UNC5C, VEPH1, VSIG1, VTN, WNK2, WNT11, ZNF503, ZNF536
Column: pgen.1011657.s011.xlsx-Differentiation-PancreaticProgenitor_Xie2013

Genes (67): AFP, AGTPBP1, ANKRD37, APOA1, ARID5B, ASH2L, BCL9, CDC42EP3, CDK14, CLIC5, CPM, CRABP2, CRISPLD1, ENPP2, FAM3C, FGFR3, FOXA1, GALNT4, GFRA1, GRIA3, IMMT, ITIH2, ITIH5, KCNJ13, LENG1, LMNB2, LOXL2, MAST2, MTMR6, NRP2, OGFRL1, ONECUT2, PC, PDE6C, PHOX2B, PIK3IP1, POC1B-GALNT4, POFUT4, PTPRT, RAB6B, RABEPK, RBMX, RGS4, RPS13, SCG2, SDC2, SEMA3C, SLC4A4, SLC9D1, SOX4, SRPK2, ST8SIA3, STEAP1, STEAP1B, STEAP2, SULF1, TBC1D24, TMEM17, TMPRSS2, TNIK, VNN1, VWA5A, WNK4, WNT16, YPEL1, ZBTB16, ZFHX4
Column: pgen.1011657.s011.xlsx-Ptf1aTargets-Ptf1a-KO-Upregulated_Thompson2012

Genes (71): ALDH1B1, ANLN, ATG4A, BMP7, CCBE1, CCDC30, CCKBR, CDA, CHD8, CHRNA4, CHST2, CPA1, CRACDL, DNAJB14, ERMAP, EXOG, FAM107A, FAM181B, FCHO2, FFAR2, FGD4, GABPB2, GALE, GC, GCNT1, HBA1, HBA2, HBZ, HECTD2, IER5L, KLHL2, LGALS2, MATN4, MNX1, NEO1, NKX6-1, NOTCH1, NPTX2, NR5A2, NRARP, NUDT4, NUDT4B, NUS1, ONECUT1, P2RX1, PADI3, PARM1, PDX1, PTF1A, RBM18, RETSAT, RGS2, RHOV, S1PR3, SESN1, SHMT2, SLC20A2, SOX3, SPIRE1, SPON1, ST6GALNAC4, SYNGR2, TCF4, TFRC, TLCD4, TMEM33, TOMM40L, UBE2Z, VTN, YIPF4, ZYG11B
Column: pgen.1011657.s011.xlsx-Ptf1aTargets-Ptf1a-KO-Downregulated_Thompson2012

Genes (89): ADCY4, ADGRG5, AFP, AHSG, ALB, ALDOB, APOA2, APOB, APOC2, ARG1, ARHGDIB, ASS1, ATP2B2, C4B, C8A, C8B, CAVIN2, CDHR2, CDPF1, CEBPA, CHST13, COLEC10, CPB2, CX3CR1, DPYS, E2F1, EDNRB, EEF1AKMT4, F12, FABP1, FABP3, FER1L6, FGA, FGG, FOXQ1, FST, FTCD, GALNT4, GOLGA6L1, HAND2, HGF, HKDC1, IGFBP1, IRAG2, ITGB3, ITIH1, ITIH2, ITIH3, JAML, KDR, KNG1, KRT222, LDB2, LHX2, LSP1, LYVE1, MRC1, MT1E, MT1G, MT1H, MT2A, NPTX2, NR1H4, ORM1, OTC, PAH, PAQR9, PFKFB1, PLG, PMP22, PTH1R, RBP4, SERPINA11, SERPINA6, SERPINA7, SERPINC1, SERPINF2, SH3RF3, SLC17A1, SLC17A2, SLC25A20, SLC6A19, SMLR1, SOAT2, STAB2, TDO2, TFPI2, TM4SF5, VCAM1
Column: pgen.1011657.s011.xlsx-HumanFetalTissue_Jennings-Liver_Jennings2017

Genes (34): BCL11B, BLACAT1, CALB1, CAPN6, CD7, CNTN3, COL9A3, CRTAC1, GC, KCNIP1, KIF5C, MOXD1, MPZ, NETO1, PCDHB12, PCOLCE2, PHF21B, PRICKLE4, PYY, RTN4RL2, SERPINA3, SFRP5, SLC16A14, SLC17A4, SLC2A12, SPP1, TCIM, TENM1, TNMD, TPPP3, UBA7, UNC93A, WNT7B, ZNF446
Column: pgen.1011657.s011.xlsx-HumanFetalTissue_Jennings-Extrahepatic_biliary_duct_Jennings2017

Genes (32): ADRA2A, ANO9, CA11, CDX2, CLIC5, COL21A1, DKK2, FOXO6, FRZB, GCOM1, HES4, ITPR3, KCNH3, KCNH8, KIRREL2, LRRN1, LYPD6B, MNX1, MTFR2, NKX6-1, PDX1, PLAAT5, PTF1A, RBBP8NL, RTL1, SIM1, SLC24A3, SOX10, SPOCK1, TC2N, TGFA, VWA5B2
Column: pgen.1011657.s011.xlsx-HumanFetalTissue_Jennings-Pancreas_Jennings2017

Genes (567): AARS1, AASS, ABHD12B, ABRACL, ACLY, ACOT7, ACTB, ACTC1, ADD2, ADISSP, ADSS2, AEN, AGFG1, AHCY, AHSA1, AKAP1, AKIRIN1, AKR1A1, AKR1B1, ALDH7A1, ALPL, AMD1, ANKRD10, AP1S2, AP2M1, APEH, APELA, API5, APOE, APRT, ARFGEF1, ARFGEF3, ART5, ASS1, ATP1B3, ATP5F1A, ATP5F1B, ATP5IF1, ATP5MF, ATP5PD, AURKAIP1, AURKB, B3GNT7, BANF1, BAX, BCL2L12, BEND4, BIRC5, BSG, BTF3, BUB1, BUB1B, C1QBP, CAD, CAMKV, CAPRIN1, CARHSP1, CBR1, CCDC88C, CCNA2, CCNB1, CCNB1IP1, CCNB2, CCT2, CCT3, CCT4, CCT5, CCT6A, CCT7, CCT8, CD24, CD9, CDC123, CDC20, CDCA5, CDH3, CDIP1, CDK7, CDKN3, CDT1, CEBPZ, CEBPZOS, CENPE, CENPU, CENPW, CHAC1, CHCHD3, CHFR, CHSY1, CISD1, CKMT1A, CKS1B, CLDN6, CNIH4, CNMD, CNOT9, COA4, COPB2, CORO2A, COTL1, COX5A, COX6A1, COX7C, COXFA4, CPNE1, CRABP1, CRABP2, CRIPTO, CRIPTO3, CRMP1, CSE1L, CSRP2, CTNNA1, CTPS1, CTSC, CTSV, CYB5R2, CYC1, CYCS, CYP2S1, DAZAP1, DBI, DCPH1, DCXR, DDX21, DHCR24, DMKN, DNAJB6, DNMT3B, DPM1, DPPA4, DPYSL2, DSCC1, DTL, DUT, EBNA1BP2, EBPL, EEF1A1, EEF1B2, EEF1E1, EIF2S2, EIF3B, EIF3I, EIF4A3, EIF4EBP1, EIF4EBP2, EIF4H, EIF5A, EIF5AL1, EIF6, ELAC2, ELOVL5, EMD, EMG1, ENO1, ENOPH1, ERAL1, ERBB2, ERVH48-1, ESRP1, ETV4, EXOSC5, EXOSC7, FABP5, FADS2, FAM124A, FASN, FASTKD4, FBL, FBXO2, FCHO1, FDFT1, FEN1, FGF2, FGFR1, FKBP1A, FKBP4, FLII, FLNA, FOXN3, FXYD5, GABRB3, GADD45GIP1, GAL, GAPDH, GART, GCNT2, GFUS, GGCT, GJA1, GJC1, GLDC, GLO1, GNL3, GNPDA1, GOT2, GPI, GPR176, GPRC5B, GPX1, GRPEL1, GSTP1, H2AZ1, HAPLN3, HAUS1, HELLS, HHLA1, HK1, HLA-B, HLA-C, HMGA1, HMGB1, HMGB3, HNRNPA2B1, HNRNPA3, HNRNPAB, HNRNPD, HNRNPH3, HNRNPK, HNRNPM, HSP90AB1, HSPA2, HSPA4, HSPA8, HSPD1, HSPE1, HTATIP2, IARS1, IDO1, IFITM1, IFITM3, IMPA2, IMPDH2, IPO5, IRX2, JARID2, JPT1, KHSRP, KIAA1143, KIF22, KNSTRN, KPNA2, KPNA6, KRTCAP3, KXD1, L1TD1, LAMTOR4, LCK, LDHA, LIN28A, LIN28B, LPCAT1, LSM4, LSR, LYAR, MAD2L1, MAD2L2, MAP2K1, MAPRE1, MCM3, MCM4, MCM5, MCM6, MDH2, MED14, MED22, METTL26, MFGE8, MFSD2B, MGME1, MGST1, MIS18A, MRPL11, MRPL12, MRPL3, MRPL32, MRPL39, MRPL41, MRPL52, MRPS2, MRPS27, MRPS30, MRPS34, MRPS9, MSH2, MSH5, MT-ND6, MT1G, MT1H, MTA3, MTCH2, MTHFD1, MTHFD2, MYBL2, MYCN, MYL9, MYO19, NAE1, NANOG, NANS, NARS1, NASP, NCAPG2, NDUFA13, NDUFAB1, NDUFAF4, NDUFB6, NDUFB9, NDUFS5, NDUFS6, NHP2, NKX1-2, NLN, NME1, NMRK2, NOP10, NOP16, NOP56, NOPCHAP1, NPM1, NPTX1, NQO2, NSUN2, NTHL1, NUDC, NUDT1, NUDT15, NUDT5, NUP93, NUSAP1, OAT, OAZ2, PA2G4, PABPC1, PABPC3, PAICS, PAK1IP1, PARP1, PAWR, PCK2, PCSK9, PDHB, PDPN, PDZD4, PEBP1, PELP1, PFKP, PFN1, PGAM1, PGD, PGK1, PGM1, PGP, PHB1, PHF5A, PHGDH, PIF1, PIH1D1, PIM2, PIMREG, PIPOX, PKIB, PKM, PLAAT3, PLCB3, PLK1, PLP1, PLPP2, PLTP, PMAIP1, PMEL, PODXL, POLR2H, POLR2I, POLR3K, POU5F1, POU5F1B, PPAT, PPIA, PPP1R14B, PPP2R1A, PPP2R3B, PPP4C, PRDX1, PRDX6, PRKX, PROCR, PROSER1, PSAT1, PSIP1, PSMA5, PSMA7, PSMB2, PSMB3, PSMB4, PSMB6, PSMC4, PSMD11, PSMD2, PSMD3, PSMG4, PTMA, PTPA, PTPRZ1, PTTG1, RAB17, RAN, RANBP1, RANGAP1, RARRES2, RASGRP2, RBPMS, RBPMS2, RCC1, RCC2, RFC2, RFLNB, RGS5, RHEB, RMI2, RND2, RNF168, RNF44, RPL12, RPL18A, RPL21, RPL22, RPL22L1, RPL26, RPL27, RPL35, RPL36, RPL41, RPL8, RPLP0, RPS10, RPS15, RPS23, RPS24, RPS27, RPS28, RPS29, RPS3A, RPS4Y1, RRM2, RTRAF, RUVBL1, RUVBL2, SAE1, SALL4, SAV1, SCD, SCGB3A2, SCNN1A, SEH1L, SEMA6A, SEPHS1, SERPINB9, SF3A3, SFRP2, SHISA5, SHMT2, SIGMAR1, SINHCAF, SLC16A1, SLC1A5, SLC25A1, SLC25A39, SLC25A5, SLC2A1, SLC2A3, SLC39A1, SLC6A6, SLC7A1, SLC7A3, SLC7A8, SLIRP, SNRPA, SNRPA1, SNRPB, SNRPD1, SNRPD3, SNRPF, SNRPG, SNRPN, SOX2, SPRY4, SREK1IP1, SSBP1, STC1, STOML2, STRAP, SUGT1, SUMO2, SV2A, SYNGR3, TALDO1, TARS1, TBCA, TBL3, TCP1, TENT5B, TERF1, THY1, TIMM13, TIMM50, TK1, TKT, TMEM126B, TNNI3, TNNT1, TNPO3, TOMM7, TPI1, TPM1, TRIAP1, TRIM28, TRIM71, TRMT1, TRMT112, TUBA4A, TUBB2A, TUBB2B, TUBB6, TUBG1, TUFM, TUNAR, TXN, TXNDC17, UBA1, UBA2, UBE2N, UBE2T, UBR5, UBR7, UCHL1, UCKL1, UQCC5, UQCRC1, UQCRFS1, UQCRH, UQCRHL, USP9X, UST, UTF1, VASH2, VAT1, VCL, VDAC1, VDAC2, VRTN, VSNL1, WARS1, WDR1, WDR54, XRCC6, YBX1, YES1, YWHAB, YWHAQ, ZBTB44, ZFP42, ZMYND8, ZNF121, ZNF589, ZSCAN10, ZW10
Column: pgen.1011657.s011.xlsx-HumanFetalPancreas_Gonçalves-Unknown1_Gonçalves2021

Genes (26): AHSP, ALAS2, BCL2L1, BLVRB, BNIP3L, BPGM, FECH, GYPC, HBA1, HBA2, HBB, HBG1, HBG2, HBM, HBZ, MIMS2, NCOA4, OAZ1, R3HDM4, RBM38, SELENBP1, SLC25A37, SLC25A39, SLC4A1, SNCA, TENT5C
Column: pgen.1011657.s011.xlsx-HumanFetalPancreas_Gonçalves-Erythroblasts_Gonçalves2021

Genes (193): AASS, ABRACL, ACLY, ATIC, ATP1B3, ATP5F1A, ATP5F1B, ATP5MC1, ATP6V1E1, ATRAID, BPTF, BRIX1, BUB3, C14orf119, C8orf33, CACYBP, CCNB1, CDK1, CDKN3, CENPF, CHAF1A, CNDP2, COMMD4, COTL1, CRIPTO, CSE1L, CTSC, CXXC1, CYCS, DARS1, DCAF13, DDX21, DDX39A, DEK, DGUOK, DHX15, DKC1, DNMT3B, DPPA4, DPYSL3, DUT, EEF1E1, EI24, EIF2S2, EIF3K, ERH, FASTKD2, FDFT1, FH, FKBP1B, G6PC3, GAL, GOT2, GPI, GTF3C2, GULP1, H2AZ1, H4C3, HCFC1, HELLS, HK1, HLA-A, HMGA1, HMGB3, HSD17B4, HSP90AA1, HSPE1, IARS1, IDH1, IDO1, JPT1, KCMF1, KLHDC3, KPNA2, L1TD1, LARS1, LDHA, LDHB, MCM3, MCM6, MCM7, MDH1, MDN1, MGST1, MRPL21, MRPL3, MRPL51, MRPS23, MRPS34, MT-CYB, MTHFD1, MYCN, MYH10, NES, NME1, NOL7, NONO, NOP56, NOP58, NPM1, NR6A1, NUCLEOLIN, NUP205, OAT, PAICS, PARP1, PCMT1, PCNA, PDLIM1, PGK1, PGRMC1, PHGDH, PLAAT3, PMF1, PODXL, POMP, PPIA, PRDX5, PRMT1, PRPS1, PRPSAP2, PSAT1, PSIP1, PSMD6, PSMD7, PSME3, PTPN14, PTTG1, RAN, RANBP1, RBPMS2, RHOA, RNF5, RPL22L1, RPL26, RPLP1, RPS13, RPSA, RSU1, SCD, SCGB3A2, SDHB, SEPHS1, SERBP1, SF3A3, SFRP2, SLC16A1, SLC2A3, SLC7A3, SLIRP, SMS, SNRPB, SNRPD1, SNRPD2, SNRPF, SNRPN, SOX2, SPCS1, SRM, SRPK1, SRSF3, SRSF7, SSB, SSRP1, TARS1, TCERG1, TCOF1, TERF1, TIMMDC1, TMEM147, TPM1, TRAPPC2L, TRAPPC4, TRIM28, TRIM71, TUBB, TUBB2A, TUBB2B, TUBG1, TXNDC17, UCHL1, UQCC5, UQCRH, USP9X, UTP4, VDAC3, VMA21, VPS72, VSNL1, YWHAE, YWHAH, ZSCAN10, ZWINT
Column: pgen.1011657.s011.xlsx-HumanFetalPancreas_Gonçalves-Proliferative_Gonçalves2021

Genes (102): ACTG1, AKAP12, ALDH1A1, APCDD1, ARHGAP29, ARL1, BGN, C12orf57, CALD1, CCND2, CD81, CKAP4, COL14A1, COL1A1, COL1A2, COL3A1, COL4A1, COL4A2, COL5A1, COL6A1, COL6A2, COL6A3, COL9A3, CPE, CRTAP, DCN, DLC1, DST, ELN, FBLN1, FBN1, FGFR1, FLNA, FN1, FOSB, FSCN1, FSTL1, FXYD6, GPC3, IFITM2, IFITM3, IGFBP4, IGFBP5, IGFBP7, ITM2C, ITSN1, JUNB, KDELR2, LAMB1, LAPTM4A, LGALS1, LITAF, LMNA, MAGED2, MARCKS, MARK3, MMP2, MYL12A, NFIB, NID1, NOTCH3, NR2F2, NREP, OLFML3, PCDH18, PDGFRB, PIK3R1, PLAT, POSTN, PPP1R15A, PTMS, PTN, PXDN, RBM3, RCN1, RHOA, RHOC, RPS13, RTL8C, S100A11, S100A16, S100A6, SEC31A, SERPINH1, SFRP1, SORBS3, SPARC, THY1, TIMP1, TLE1, TLN1, TMSB4X, TPM2, TSC22D1, TTC3, TXNIP, VCAN, VIM, ZEB2, ZFP36, ZFP36L1, ZYX
Column: pgen.1011657.s011.xlsx-HumanFetalPancreas_Gonçalves-Mesenchyme_Gonçalves2021

Genes (100): ACADVL, AKAP9, AMBP, ARL6IP5, ATF3, BAZ2B, BTG1, BTG2, CCN2, CD99, CDC42EP4, CEL, CELA3A, CELA3B, CHCHD2, CHD7, CIRBP, CLDN10, CLPS, CLU, CPA1, CPA2, CST3, CTRB1, CTRB2, CTRC, CXCL12, CYB5A, CYBA, DLK1, DLL1, DPEP1, DUSP1, ECE1, EGR1, ELMO1, ERGIC3, ERP27, F3, FBRSL1, FGB, FGFR4, FLRT2, FOS, FOSB, FOXA2, GATM, GCA, GNG5, H3-3B, HPN, IER2, IFRD1, JUN, KIF12, KIRREL2, KLF10, KLF6, LGR4, MAFF, MCL1, MEST, MIDN, MT1E, MT1F, MT1G, MT2A, MYO6, NOMO1, NPAS2, NR5A2, PDX1, PLXNB1, PNKD, PTPRF, RAB25, RARRES2, RBP1, RBPJ, RBPJL, RERE, RHOBTB3, RPL30, RPL6, RRBP1, SERPINB6, SPINK1, SPINT2, SSR4, STARD10, TCEA3, TM4SF1, TM4SF4, TUBB4B, UGDH, VEGFA, VMP1, WNK2, ZFP36, ZNF91
Column: pgen.1011657.s011.xlsx-HumanFetalPancreas_Gonçalves-Tip_Gonçalves2021

Genes (54): ANXA4, ARID3A, ATP1B1, BEX1, CADPS, CAMK2N1, CCDC198, CCN1, CCN2, CCND1, CCNL1, CCNL2, CLU, CMTM8, COL27A1, COL2A1, CXXC5, DCDC2, DLK1, DUSP1, ECE1, EGR1, EPCAM, FGFR4, FOXA2, FRAS1, ID2, KRT18, KRT19, KRT8, MARCKSL1, MT1F, NFKBIA, ODC1, PCBD1, PNRC1, PTPRF, RBP1, RBPJ, RHOBTB3, S100A10, SERPINA1, SFRP5, SOX9, SPATS2L, SUCLG1, TCEA3, TM4SF1, TMEM123, TTR, TTYH1, UGDH, WASF3, WNK2
Column: pgen.1011657.s011.xlsx-HumanFetalPancreas_Gonçalves-Trunk_Gonçalves2021

Genes (156): A1CF, ABCC8, ADGRG1, ALDH1A1, AMD1, APBB1, APLP1, ARCN1, ARFGAP3, ARFGEF3, ARPP19, ASCL2, ATP2A3, ATP5F1E, ATP5MG, BBLN, BEX2, BMPR2, BTBD3, BTBD7, C1QL1, CACNA1A, CADPS, CAMK2N1, CBFA2T2, CD200, CHGA, CLPTM1L, CNIH2, COX14, COX17, CPE, CRIP2, CRMP1, CRYBA2, DCTN3, DSP, DYNC1I2, DYNC1LI1, EEF1A2, ELOF1, ERI3, ERLN, ERO1B, FBLIM1, FOXO1, FYTTD1, GABRB3, GAD2, GADD45A, GANAB, GDF11, GDI1, GNAS, GNB1, GOLGA2, HADH, HDGFL3, HECTD4, HID1, IFT27, INS, INSM1, IRF2BPL, ISL1, KCNK16, KCNK17, LAMTOR4, LOXL1, LSM14A, LTAP1, MAB21L4, MAFB, MAGED1, MAP1B, MARCHF8, MED13, MFAP4, MGRN1, MIEN1, MIMS2, MLXIPL, MT-CO1, MT-ND1, MT-ND5, MT-ND6, NDUFA13, NDUFS8, NEUROD1, NICOL1, NISCH, NKX2-2, NKX6-1, NLRP1, NNAT, NPDC1, NSD3, NT5DC2, PANK3, PAX4, PAX6, PCBP4, PCSK1N, PFKL, PIN1, PLAGL1, PLD3, PPDPF, PPP1R1A, PRDX2, PRXL2A, PSMG3, PTPRN, PTPRN2, QDPR, RAB26, RAB3B, RALGDS, RAP1GAP2, RBP1, RCOR2, RETREG2, RUVBL1, SCG5, SCGN, SEZ6L2, SGCB, SH3GLB1, SLC29A4, SSBP4, SSR4, SST, SSTR2, SSU72, STMN2, STXBP1, SURF1, SVIP, TAGLN2, TAGLN3, TBCA, TBCB, TBCC, THRAP3, TMEM69, TMSB4X, TP53I11, TRAPPC3, TTR, TUBA1A, TUBA4A, USP8, VPS53, VWA5B2, ZKSCAN1, ZNF263
Column: pgen.1011657.s011.xlsx-HumanFetalPancreas_Gonçalves-Endocrine_Gonçalves2021

Genes (265): ABHD14A, ACOT7, ACTG1, ACTR1A, ADD1, ADGRL1, ADIPOR1, AKAP12, AKR1C1, AKT1, ANK2, ANXA6, AP1B1, AP2B1, AP2M1, APLP1, ARHGAP21, ARL14EP, ARVCF, ASCL1, ASS1, ATCAY, ATP13A2, ATP13A3, ATP6V0B, ATP6V0D1, ATP6V0E2, ATXN7L3B, BASP1, BEX1, BEX2, BIN1, BMPR2, C11orf96, C14orf132, C19orf12, CALM2, CALY, CD9, CDC42BPB, CDK16, CDKN2D, CFAP20, CFL1, CHGA, CHRNA3, CHTF8, CIC, CLASP2, CLDND1, CLIP3, CNTNAP2, COX7A2L, CPT1C, CRABP1, CRIP2, CRMP1, CSNK1E, CTXN1, DCTN3, DPP6, DPYSL2, DPYSL3, DPYSL5, DTD1, DYNC1H1, DYNLL1, DYNLRB1, DYNLT1, EDF1, EEF1A2, EEF1E1, EIF2AK2, ELAVL3, ELAVL4, ENO2, ETFB, FADS2, FAM89B, FARSB, FEZ1, FNDC3B, FSCN1, FSD1, FXYD6, FXYD7, GAB2, GAL, GAP43, GAPDH, GARNL3, GDI1, GLS, GNAO1, GNAS, GNB2, GNG4, GNG8, GRK3, H1-10, HAGH, HAND2, HGSNAT, HID1, HMGCR, HSBP1, IDS, IMMT, INA, INPP4A, ISLR2, JPT1, JUP, KCNH2, KCNQ2, KCTD20, KHDRBS3, KIF1A, KIF1B, KIF21A, KIF26A, KIF3C, KIF5A, KIF5C, KLC1, KLF13, KLHL23, L1CAM, LPCAT4, LRRC4B, MAB21L1, MAD2L2, MAP1B, MAP1LC3B, MAP2, MAP6, MAP7D1, MAPK10, MAPK3, MAPRE1, MEAF6, MED29, MGAT4B, MGST3, MIDEAS, MIEN1, MLLT11, MRPL27, MRPL34, MXI1, MYADM, MYL6, MYT1, NCAM1, NCOA7, NDUFC2, NEFL, NELL2, NICOL1, NKIRAS2, NLRP1, NNAT, NPDC1, NSDHL, NSG1, NSG2, OLFM1, OPTN, PALM, PARP6, PBRM1, PCLO, PCSK1N, PENK, PFKL, PGM2L1, PHOX2A, PHOX2B, PLEKHO1, PLXNA3, PMVK, PPP1R2, PRAF2, PRKACA, PRKAR1B, PRPH, PSMB5, PSMD8, PTMA, PTMS, PYGB, R3HCC1, RAB6B, RABAC1, RBFOX2, RBMS3, RET, RGL2, RNF20, RTN1, RTN3, RUFY3, S100A6, SARAF, SCG2, SCN3B, SCN9A, SEPTIN3, SERINC1, SEZ6L2, SGCB, SLC29A4, SLC39A6, SLC41A3, SLIT3, SMARCB1, SMDT1, SMIM29, SNX7, SOD1, SPAG7, SPATS2, SPTBN1, SPTBN2, STMN2, STMN3, STMN4, SYNGR1, SYT1, SYT11, TAGLN3, TBCB, TBX2, TBX3, TCEAL7, TCP1, TIMM17B, TMEM59L, TMOD2, TMSB10, TMSB4X, TPST1, TRIB2, TRIO, TSPAN7, TTL, TTYH3, TUBA1A, TUBB, TUBB2A, TUBB2B, UBC, UCHL1, UNC5C, VAMP2, VAT1L, VIP, VPS29, YBX1, YPEL3, ZBTB5, ZHX1, ZMIZ1, ZNF358, ZNF704
Column: pgen.1011657.s011.xlsx-HumanFetalPancreas_Gonçalves-Neural_Gonçalves2021

Genes (233): AAMDC, ACACB, ACSM1, ACSM3, AGRP, AKAP7, ALAS1, ALDH3A2, ALKAL2, AMHR2, AMIGO2, AOX1, ASB4, AVPI1, AXDND1, BBS2, BIRC7, BORCS7, BTBD3, C2CD2, CACNB2, CAMK2N2, CAPS2, CASP9, CATSPERT, CBLN3, CCDC134, CCDC74A, CCN5, CD83, CDK8, CHAD, CHRNA7, CIB4, CIMIP2B, CLDN12, CLRN1, CLTCL1, CMTM8, CPEB4, CREBL2, CREM, CRIPTO, CST5, CTNNAL1, CYB5B, CYP11A1, CYP11B1, CYP11B2, CYP17A1, CYP21A2, CYP51A1, DAAM2, DBH, DCTD, DHCR24, DHCR7, DLC1, DUSP16, ECI2, EDA2R, ELOVL3, ENPP3, ERMP1, ERN1, ERV3-1, ESM1, ETFRF1, FAM222A, FATE1, FBXO10, FBXW10B, FDFT1, FDPS, FDX1, FDXR, FGF9, FREM2, FRMD5, FTCDNL1, GALC, GBE1, GDPD4, GML, GNRHR, GNS, GRAMD1B, GREB1, GRIN2C, GRPEL1, GSTA4, GSTT2, GSTT2B, GTPBP4, HMGCR, HSPA4L, HSPD1, HSPE1, HTATIP2, IDH1, IDI1, IL23R, INHA, INSIG1, IRS2, KCNJ5, KCNK3, KCTD21, KLHDC8B, LDLR, LONP1, LONRF2, LRMDA, LRRC58, LRRK2, LYVE1, MAGEL2, MAP3K15, MAP3K5, MAPK4, MC2R, MCF2, ME1, MGARP, MGST1, MOB4, MOCOS, MRAP, MRPL46, MSMO1, MT1A, MT3, MTCP1, MXRA7, NDEL1, NOSTRIN, NPC1, NPR3, NPTX1, NR0B1, NR4A3, NSDHL, OR7A5, OR7C1, OSGIN1, PABIR3, PAPSS2, PDE10A, PDGFD, PDK4, PDP1, PEG3, PGRMC1, PHF10, PHKA1, PHOX2A, PIR, PLB1, PLBD2, PLEK2, POR, PPIF, PPP2R1A, PSD3, PTS, RAB20, RAB38, RAB9A, RASAL1, RBBP7, RBM47, RDH12, RDX, REPS2, RHBDD2, RMDN2, SAMD3, SCAP, SCARB1, SCML2, SCPEP1, SDIM1, SEC16B, SH3BP5, SH3PXD2B, SIK1, SIMC1, SLC16A9, SLC23A2, SLC2A14, SLC47A1, SNCG, SOAT1, SPINK13, SPMIP5, SPRR2B, ST3GAL6, ST8SIA5, STAR, STARD13, STKLD1, SULT2A1, TBC1D4, TBC1D8B, TBX3, TESK1, TH, TLCD5, TMEM200A, TMEM217, TMEM26, TNXB, TSC22D3, TUBB4A, TXN2, TXNRD1, USB1, VDR, WDFY2, WFIKKN2, WHRN, ZDBF2, ZDHHC19, ZFYVE28, ZG16B, ZNF117, ZNF275, ZNF449, ZNF541, ZNF75D, ZNF774, ZNF98, ZP1
Column: pgen.1011657.s011.xlsx-HumanFetalTissue_Cao-Adrenal_Cao2020

Genes (348): AADACL2, ACKR2, ACSS1, ADAM12, ADAM19, ADAMTS1, ADAMTS5, ADAMTSL4, ADM, ADRA2C, ADRB1, ALPP, AMZ1, ANGPT2, ANGPTL4, ANKRD30A, AOC1, AP1S3, AP5B1, APOBR, APOD, APOL1, ASCL2, ASPSCR1, ATG9B, ATP10D, ATP1A4, ATP6V1C2, BET1L, BRDT, C1QTNF1, C1QTNF6, CALHM4, CASTOR1, CCN1, CCNE1, CCR1, CCR3, CD59, CDA, CDK2, CDKN1C, CDKN2A, CDYL2, CEBPB, CERCAM, CFD, CGA, CHAT, CHI3L1, CHRDL1, CHRNE, CILP2, CLDN22, CMKLR2, COX4I2, CPZ, CRIM1, CRISPLD2, CSF2RA, CSF2RB, CSF3R, CSH1, CSH2, CSHL1, CST6, CTSL, CXCL14, CXCR6, CYP19A1, CYP1A2, CYP24A1, DDX43, DIO2, DIO3, DKK1, DLX3, DLX4, DLX5, DLX6, DNAH8, DPP4, DPRX, EBI3, ECM1, EFEMP1, EFHD1, EGFL6, EGFR, EIF4E1B, ENDOU, ENPEP, ENPP1, EPAS1, EPYC, ERVFRD-1, ERVH48-1, ERVMER34-1, ERVV-1, ERVW-1, F13A1, F3, FAM89A, FBLN1, FBN2, FBXO8, FCGR1A, FCGR2A, FCGR2B, FLT1, FN1, FOXO4, FSTL3, GABRE, GADD45G, GATA2, GCM1, GDF15, GH2, GJB7, GLB1L2, GLDN, GLIPR1, GM2A, GNA12, GNGT1, GNLY, GPBAR1, GPR146, GPR78, GPR87, GPX3, GRAMD2A, GSTA3, GTSF1, HAPLN1, HAPLN3, HES2, HEXB, HGF, HLA-G, HOPX, HOXA13, HSD11B1, HSD11B2, HSD17B1, HSD17B2, HSD3B1, HTRA1, HTRA4, HYAL4, IDO2, IFI27, IFI6, IGFBP1, IGFBP3, IGSF5, IL11, IL1A, IL1R2, IL2RB, IL36RN, IL6, IL6ST, INSL4, INSL6, ISM2, ITGA5, ITGB4, ITGBL1, ITIH5, ITM2B, KANK1, KANK4, KISS1, KLF4, KLF9, KLRD1, KRT23, KRT7, KSR1, L1TD1, LAIR2, LAMC3, LARGE2, LCNL1, LEP, LGALS13, LGALS14, LGALS16, LGR5, LIN28B, LVRN, LY6G6C, LY6K, LYPD5, MAB21L3, MAGEA10, MLLT1, MMP1, MMP11, MMP19, MORC4, MSX2, MTMR10, MTNR1B, MUC15, NAA11, NDP, NFE2L3, NIBAN2, NLRP2, NOG, NOTUM, NOX3, NPB, NUDT11, OLR1, OOEP, OSR2, OTUB2, P2RY14, P2RY6, PAEP, PAGE4, PAK6, PAMR1, PANX3, PAPPA, PAPPA2, PAQR7, PDZK1IP1, PDZRN4, PGF, PHLDA2, PITX2, PKIB, PLA2G2A, PLA2G7, PLAC1, PLET1, PLPP3, PODNL1, POTEC, POTEF, POTEH, PRG2, PRL, PRLR, PROK1, PRSS22, PSG1, PSG11, PSG2, PSG3, PSG4, PSG5, PSG6, PSG8, PSG9, PTGES, PXDC1, QSOX1, RADX, RASA1, RGPD1, RHOBTB1, RNF17, S100A1, SDR9C7, SEMA4C, SEMA7A, SERPINB7, SERPINE1, SERPINE2, SGPP1, SH2D5, SH3TC2, SIGLEC6, SLC13A3, SLC13A4, SLC16A3, SLC16A4, SLC18A3, SLC22A11, SLC2A1, SLC38A9, SLC39A1, SLC43A2, SLC52A1, SLC52A3, SLCO6A1, SMAGP, SMIM13, SMPDL3A, SOX30, SP6, SPAM1, SPP1, STC1, STRA6, STRA8, STS, SVEP1, SYCE1, SYDE1, SYT8, TAC3, TCHH, TFAP2A, TFAP2C, TFPI2, TIMP2, TIMP3, TINAGL1, TINCR, TLR3, TMC1, TMEM247, TNS4, TP63, TPTE, TREM1, TREM2, TREML2, TRIM60, TRIML2, TRPV6, TSKU, TWIST2, UCN, ULBP1, USP25, USP27X, USP43, VGLL1, VGLL3, VSTM5, WFDC1, WNT3A, WNT6, WNT7A, XAGE3, ZFAT, ZFP57, ZMYND12, ZNF257, ZSCAN4
Column: pgen.1011657.s011.xlsx-HumanFetalTissue_Cao-Placenta_Cao2020

Genes (127): ADAM29, ADGRB3, ADGRL2, ANKRD34C, ARHGEF33, BARHL1, C1QL4, CA8, CACNA1A, CACNA1G, CACNG2, CBLN1, CDH18, CEP112, CLEC2A, CLUL1, CNPY1, CNTNAP4, CNTNAP5, COL6A5, CPLX2, CREG2, CYP26B1, CYP26C1, DAB1, DCC, DGKB, DGKH, DLGAP3, DMBX1, EBF1, ECE2, EN2, EPHA7, ESRRB, FAM181A, FGF19, FGF3, FGF5, FRMPD3, GABRA1, GABRA6, GABRG1, GAD1, GALNT15, GALNT17, GNAT3, GPR26, GRID2, GRIK1, GRIK4, GRM4, GSX1, HS3ST2, HS6ST3, IL1RAPL2, INSYN2B, ITPR1, KCNA1, KCND2, KCNH4, KCNIP1, KCNK9, KCNN2, KITLG, KLK4, LHX5, LINGO3, LRRC3B, MDGA1, NHLH1, NHLH2, NPAS3, NPSR1, NRG1, NTF3, NTSR2, NXPH4, OPRM1, PABPC1L2A, PAX3, PCDH17, PCP4, PDE1B, PDE1C, PLD5, PNOC, POLR3G, PRMT8, PTGER3, RFX4, RORA, RPH3A, SDK1, SDR16C5, SHISA6, SIAH3, SKOR1, SKOR2, SLC1A6, SLC32A1, SLC35F4, SLC6A1, SLC6A5, SLITRK2, SLITRK5, SNCB, SPOCK3, ST8SIA3, SUN3, SYT2, TAC1, TDRD5, TIMP4, TMEM132D, TRPC3, UNC5C, VGF, VSTM2A, WNT10B, WNT16, WNT3, WNT7B, ZIC1, ZIC2, ZIC4, ZIC5
Column: pgen.1011657.s011.xlsx-HumanFetalTissue_Cao-Cerebellum_Cao2020

Genes (87): ACOXL, ADH1B, AGER, AQP4, ASPA, ATP11A, BMP3, C10orf90, C3orf80, C5orf46, CA4, CABLES1, CCL20, CEMIP, CHIA, CLDN6, COL4A5, COL9A3, CPM, CRLF1, ERICH2, ESYT3, ETV5, FAM162B, FGF10, FGFR2, FMO2, FOLR1, FREM3, GDF10, GGTLC1, GPX6, GRP, HAS3, ICAM5, IRAK3, IRX1, IRX2, IRX5, KCNJ15, KIF25, LAMP3, LRRC17, LXN, MBIP, MEGF6, NAPSA, NDNF, NKD1, NKX2-1, NPC2, P2RX2, PHEX, PIEZO2, PLEKHH2, PRDM6, RASSF9, RNF220, ROS1, RSPO2, SCGB3A1, SCGB3A2, SERTM1, SFTA2, SFTPA1, SFTPA2, SFTPB, SFTPC, SFTPD, SHH, SHISAL2B, SHROOM4, SLC10A2, SLC34A2, SMARCA5, SPMIP8, SPRR2A, SPRR2D, STEAP4, TBX4, TGFB2, TLR2, TMEM98, TNFSF15, TRPC6, VEGFD, WIF1
Column: pgen.1011657.s011.xlsx-HumanFetalTissue_Cao-Lungs_Cao2020

Paper: PMC12037078 (part 2 of 3)
